Paper: PMC12817816
Source: Rummagene, which extracts columns of genes from supplementary tables. Genes are given as human symbols even where the study used another organism, and not in the table's order.

Column: RA-016-D5RA08876C.nxml-Table_1-Gene_name
Genes (55): AKR1C3, AKT1, ALK, BCL2, BCL2A1, BCL2L2, BRAF, CASP1, CASP3, CASP6, CCR1, CCR2, CCR5, CCR9, CDK4, CSF1R, CSNK2A1, CXCR1, CXCR4, EGFR, ESR1, ESR2, FYN, HDAC1, IGF1R, IL1B, IL6, JAK2, JAK3, KDR, KIT, LCK, MCL1, MET, MMP1, MMP13, MMP2, MMP3, MMP7, MMP9, MTOR, PIK3CG, PIM1, PLK1, PTGER2, PTGS2, PTK2, PTPN6, SIRT1, SRC, STAT3, SYK, TERT, TLR2, TNF

Column: RA-016-D5RA08876C-s001.pdf-3-Unnamed_0
Genes (10): CDK4, ESR1, IGF1R, KDR, KIT, MET, MMP13, PTGER2, SIRT1, STAT3

Column: RA-016-D5RA08876C-s001.pdf-4-CXCR4
Genes (16): ALK, BCL2, CCR2, CSNK2A1, EGFR, ESR2, HDAC1, MCL1, MMP3, PIK3CG, PIM1, PLK1, PPARD, PTPN6, SYK, TERT

Column: RA-016-D5RA08876C-s001.pdf-5-PIM1
Genes (16): ABL1, BRAF, CASP3, CASP6, CCNB3, CCNE2, CCR5, CXCR1, FLT1, FYN, IL1B, JAK2, MTOR, POLB, PRKCA, PTPN2

Column: RA-016-D5RA08876C-s001.pdf-11-BCL2L2
Genes (10): BCL2A1, IL2, LCK, MIF, MMP1, MMP2, MMP9, RAF1, TNF, TYR

Column: RA-016-D5RA08876C-s001.pdf-14-CSF1R
Genes (12): AKT2, BTK, JAK1, JAK2, JAK3, MAPK1, MAPK14, MAPK9, MMP13, MMP14, MMP8, MMP9
